Paper: PMC9316921
Source: Rummagene, which extracts columns of genes from supplementary tables. Genes are given as human symbols even where the study used another organism, and not in the table's order.

Column: PHY2-10-e15273.nxml--Subunit
Caption: Cardiac‐specific expression could be predicted for 91 ion channel genes [see Figure **2**]  Gene expression levels of potassium channel proteins in equine excitable tissue. Data is presented as mean (± standard deviation)KCNA3KCNA5KCNA6KCNA7KCNB1KCNA4KCNC3KCND1KCND2KCNH2KCNH8KCNJ1KCNJ15KCNJ13KCNJ2KCNJ12KCNJ4KCNJ14KCNJ3KCNJ9KCNJ5KCNJ11KCNG1KCNG4
Genes (20): CACNA1D, SLC8A2, SLC8A3, CACNA1S, SCN9A, SLC8A1, CASQ1, ATP2A2, RYR2, SCN3A, ATP2B1, SCN5A, CACNA1H, ATP2A3, ATP2A1, SCN4A, ATP2B3, CASQ2, ATP2B4, RYR1

Column: PHY2-10-e15273.nxml--Gene
Genes (24): KCNJ14, KCNA3, KCNJ4, KCNJ13, KCNJ15, KCNJ1, KCNG1, KCNA4, KCNJ12, KCNG4, KCNJ5, KCNJ9, KCND2, KCNA7, KCNB1, KCNA6, KCNH2, KCNC3, KCNJ3, KCNJ2, KCND1, KCNA5, KCNH8, KCNJ11
